Paper: PMC3270411
Source: Rummagene, which extracts columns of genes from supplementary tables. Genes are given as human symbols even where the study used another organism, and not in the table's order.

Column: v1.xml-Table_2-KinaseFamily
Genes (20): BRAF, CAMK2G, CDK14, CDK9, GSK3A, GSK3B, ITPK1, MAP3K20, MARK1, MARK2, MARK3, PIK3C3, PIP4K2C, PKD1, PRKDC, RAF1, SULT1E1, TAOK2, TKT, TXK

Column: v1.xml-Table_3-JNK-IN-7
Genes (14): BMP2K, CDKL5, CILK1, DYRK2, HIPK1, IRAK1, KIT, MAP3K19, MAPK10, MAPK8, MAPK9, PIP4K2C, RIOK2, STK17A

Column: v1.xml-Table_3-JNK-IN-11
Genes (11): CSF1R, HIPK4, KIT, MAPK10, MAPK8, MAPK9, MKNK2, MYLK4, PDGFRB, PRKX, RIOK2

Column: v1.xml-Table_3-Unnamed_4
Genes (11): CDC42BPG, CIT, CSNK1E, DDR1, ERBB2, KIT, MAPK10, MAPK8, MAPK9, PDGFRB, PRKD3

Column: v1.xml-Table_3-Unnamed_6
Genes (8): AKT1, AKT2, HIPK4, IRAK1, MAPK10, MAPK8, MAPK9, SLK
